Paper: PMC11357629
Source: Rummagene, which extracts columns of genes from supplementary tables. Genes are given as human symbols even where the study used another organism, and not in the table's order.

Column: pharmaceuticals-17-01019.nxml-Table_5-Target_Name
Genes (7): AKR1C3, PIK3CD, EGFR, CYP19A1, ESR1, PIK3R1, CYP3A4
